Gene lists read by software from the paper's tables and supplementary files (Rummagene). Names were converted to human gene symbols, whatever the organism studied; row order is not kept.

Genes (18): NBPF9, RPS29, GGA1, HES1, FLAD1, DMPK, SCAP, SLC16A8, YES1, POGZ, TRIM27, UBXN4, RPS17, IP6K2, CD99, POLR3H, MCM3AP, AP2S1
Column: ijms-26-04086.nxml-Table_2-Name_Updated

Genes (43): TMEM44, A2M, GOLGA2, DCAF13, MEIS3, XRCC6, YJU2, MCM6, RSRP1, DHX30, PRPF3, RPL7A, TUFM, FLNA, PTPN6, BSG, VARS2, CLTA, HSF1, PAICS, FAAP100, USP34, TPP2, ROBO3, TTLL7, CNTD1, PHF19, OLA1, RIOX2, SUPV3L1, CCT2, ACO2, PRMT2, CLEC11A, ATXN10, RAB5C, CHAMP1, PDIA4, PODXL2, KNDC1, ZWINT, CCT8, FBLL1
Column: ijms-26-04086.nxml-Table_3-Name

Genes (20): LAMC1, MAGED2, EIF2S3, SULT1A3, SUGP2, USP11, EVL, DISP3, SRSF9, DCAF5, FMNL2, FAM13A, FAU, TIAL1, NAP1L4, PPID, PTPRE, TINF2, CKAP5, HNRNPA2B1
Column: ijms-26-04086.nxml-Table_5-Protein_Gene_Symbol

Genes (11): SLC22A17, POGLUT1, LRP5, WNK2, PKM, DCAF5, AP2S1, AAAS, LMO4, PPID, NIPSNAP2
Column: ijms-26-04086.nxml-Table_6-ANTIGENS

Genes (56): PLXNB2, EEF1A1, CYBC1, EIF4A2, PPID, SH3BGRL3, LAMTOR1, UBE2L3, ZNF84, HSP90AB1, CKB, DISP3, FMNL2, CPNE1, HNRNPA2B1, TIAL1, PDHA1, GOT1, SUGP2, USP28, CD58, TUT4, TTC19, EVL, DST, FAM131A, DHX8, RPL36A, CCT3, NARS2, EIF2S3, DYNC1I2, BCAR1, CMTR1, FAM13A, GTF2I, CDCA4, R3HDM1, EIF3G, DRG1, AAAS, MSL1, RUNDC3A, RNF10, WNK2, VWF, SRSF2, FAM209B, ALKBH2, GNAI2, FADS1, MINK1, CEP295, CAPZA2, SIRT6, RNASEK
Column: ijms-26-04086.nxml-Table_7-ANTIGENS

Paper: PMC12072058
